Gene lists read by software from the paper's tables and supplementary files (Rummagene). Names were converted to human gene symbols, whatever the organism studied; row order is not kept.

Genes (10): FAH, MTHFS, BCL2A1, TPM2, CCBE1, MRPL17, CREB3L4, CA9, ARHGEF39, TLN1
Column: mmc4.xlsx-sheet1-Unnamed_6

Genes (34): NME2, TSPO2, TFPI, PIPOX, OSCP1, MICAL2, B3GNT2, ALDH7A1, LPIN1, DCT, NMRK1, SLC17A9, SLC16A6, PTPRN2, HNMT, MSMO1, AMER2, CHIA, CYP1A2, GLUL, BST1, LAP3, FASN, ACSS2, SLC51A, IL12B, GALNT13, GPT2, APCDD1L, ABAT, PPP1R14D, VAT1L, SLC6A12, HSD3B1
Column: mmc4.xlsx-sheet1-Unnamed_7

Paper: PMC12308366
